Paper: PMC7817572
Source: Rummagene, which extracts columns of genes from supplementary tables. Genes are given as human symbols even where the study used another organism, and not in the table's order.

Column: 277_2020_Article_4313.nxml--Case
Caption: diagnosis resulted in identification of molecular aberrations in three out of four cases (Table **1**)  Clinical and molecular characteristics of four patients with de novo isolated myeloid sarcomaTumor VAF (%)1DNMT3ATET2TP532STAG134FLT3 (atypical variant)MYCNPM1PHF6
Genes (8): DNMT3A FLT3 MYC NPM1 PHF6 STAG1 TET2 TP53

Column: 277_2020_4313_MOESM1_ESM.docx-0-Gene
Caption: panel approach covering 46 entire genes or hotspots associated with myeloid leukemias (Supplementary Table **S1**)  (DOCX 14 kb)
Genes (16): ASXL1 ASXL2 BCOR BCORL1 BRAF CALR CBL CEBPA CSF3R CSNK1A1 DDX41 DNMT3A ETNK1 ETV6 EZH2 FLT3

Column: 277_2020_4313_MOESM1_ESM.docx-0-Gene_1
Caption: panel approach covering 46 entire genes or hotspots associated with myeloid leukemias (Supplementary Table **S1**)  (DOCX 14 kb)
Genes (16): GATA2 IDH1 IDH2 JAK2 KDM6A KIT KRAS MPL MYC NF1 NPM1 NRAS PHF6 PPM1D PTPN11 RAD21

Column: 277_2020_4313_MOESM1_ESM.docx-0-Gene_2
Caption: panel approach covering 46 entire genes or hotspots associated with myeloid leukemias (Supplementary Table **S1**)  (DOCX 14 kb)
Genes (14): RUNX1 SETBP1 SF3B1 SMC1A SMC3 SRSF2 STAG1 STAG2 TET2 TP53 U2AF1 WT1 ZBTB7A ZRSR2
